Paper: PMC11747205
Source: Rummagene, which extracts columns of genes from supplementary tables. Genes are given as human symbols even where the study used another organism, and not in the table's order.

Column: 41467_2024_55202_MOESM4_ESM.xlsx-Fig2c-Unnamed_0; 41467_2024_55202_MOESM4_ESM.xlsx-Fig2d-Unnamed_0; 41467_2024_55202_MOESM4_ESM.xlsx-Fig3b-Unnamed_0; 41467_2024_55202_MOESM4_ESM.xlsx-Fig3c-Unnamed_0; 41467_2024_55202_MOESM4_ESM.xlsx-Fig3d-Unnamed_0; and 7 more
Genes (15): RPS17, RPS25, RPS21, RPS13, RPS26, RPS16, RPS18, PSMD1, RPS5, RPS24, RPS29, RPS20, RPS15, RPS23, RPS19
